Paper: PMC9290377
Source: Rummagene, which extracts columns of genes from supplementary tables. Genes are given as human symbols even where the study used another organism, and not in the table's order.

Column: DataSheet_1.docx-1-Unnamed_0; DataSheet_1.docx-1-Ensemble
Caption: cells were stimulated with anti-CD3 and anti-CD28 and proliferation measured on day 3 ( **Figure S1A**)  Click here for additional data file
Genes (21): IFNB1 IGFBP2 ALDH4A1 IL17F HES1 IGFBP4 SP5 IL17A CBLN3 ASS1 CPNE2 IFNL1 SPSB2 RAB38 PLAT PDLIM1 JCHAIN TSKS TMEM213 CD79A OLIG3
